Paper: PMC9434488
Source: Rummagene, which extracts columns of genes from supplementary tables. Genes are given as human symbols even where the study used another organism, and not in the table's order.

Column: Data_Sheet_1.CSV--Matching_Attribute; Data_Sheet_1.CSV--name; Data_Sheet_1.CSV--shared_name
Caption: effect was not additive when in combination with Meth, but equally prevented by NAC (**Supplementary Data**)  Click here for additional data file
Genes (70): AKT1, ANXA1, ATF3, BCL3, CAV1, CCN2, CCND1, CCND2, CCR1, CD1D, CD63, CDKN1A, CENPF, CLN5, COL1A1, COL1A2, CXCR4, DPEP2, DUSP1, DUSP5, EPHA2, ERBB3, FGR, FOS, FOSB, FOSL1, GADD45A, GALR1, GNAS, HBEGF, HOXA5, HOXB5, HOXB7, HSPB1, IGFBP5, IL6, IL7R, ING4, JUN, JUNB, JUP, KLF4, KNG1, KPNA1, MAFF, MAP2K3, MAP3K11, MAPT, MYH9, MYO1F, NDRG1, NFKBIA, PIM1, RARA, RELA, SFN, SHC1, SOD1, SPACA3, SSTR2, SSTR5, STMN1, TRIB1, VIM, XCL1, XCL2, YWHAZ, ZFP36, ZNF333, ZW10

Column: Data_Sheet_3.CSV--Matching_Attribute; Data_Sheet_3.CSV--name; Data_Sheet_3.CSV--shared_name
Caption: Click here for additional data file
Genes (71): ACTB, ANXA1, ATF3, BST2, CAV1, CCN1, CCN2, CCND1, CCND2, CDKN1A, COL1A1, COL1A2, CXCL10, CXCR4, DUSP1, DUSP5, DUSP6, EGR1, EPAS1, EPHA2, FOS, FOSB, FOSL1, GADD45A, HBEGF, HLA-B, HLA-C, HSPB1, ID1, ID2, ID4, IFI27, IFI44, IFI44L, IFI6, IFIT1, IFIT3, IGFBP3, IGFBP4, IL6, IL7R, IRF2, ISG15, JUN, JUNB, JUND, MAFF, MAP2K3, MX1, MX2, MYC, MYH11, NDRG1, NR4A1, PIM1, PSMA3, PSMB9, RELA, RHOB, SFN, SOD1, SOX4, STAT1, TBP, TGFB2, TNFSF10, TPM1, TRIB1, VIM, YWHAZ, ZFP36

Column: Data_Sheet_4.CSV--Target_Gene
Caption: Click here for additional data file
Genes (68): ACTB, ANXA1, ATF3, BST2, CAV1, CCN1, CCN2, CCND1, CCND2, CDKN1A, COL1A1, COL1A2, CXCL10, CXCR4, DUSP1, DUSP5, DUSP6, EGR1, EPAS1, EPHA2, FOS, FOSB, FOSL1, GADD45A, HBEGF, HLA-B, HLA-C, HSPB1, ID1, ID2, ID4, IFI27, IFI44, IFI44L, IFI6, IFIT1, IFIT3, IGFBP3, IGFBP4, IL6, IL7R, ISG15, JUNB, JUND, MAFF, MAP2K3, MX1, MX2, MYC, MYH11, NDRG1, NR4A1, PIM1, PSMA3, PSMB9, RELA, RHOB, SFN, SOD1, SOX4, STAT1, TGFB2, TNFSF10, TPM1, TRIB1, VIM, YWHAZ, ZFP36

Column: Data_Sheet_2.CSV--Regulator_Gene
Caption: Click here for additional data file
Genes (5): FOS, ING4, JUN, KLF4, ZNF333

Column: Data_Sheet_2.CSV--Target_Gene
Caption: Click here for additional data file
Genes (65): AKT1, ANXA1, ATF3, BCL3, CAV1, CCN2, CCND1, CCND2, CCR1, CD1D, CD63, CDKN1A, CENPF, CLN5, COL1A1, COL1A2, CXCR4, DPEP2, DUSP1, DUSP5, EPHA2, ERBB3, FGR, FOSB, FOSL1, GADD45A, GALR1, GNAS, HBEGF, HOXA5, HOXB5, HOXB7, HSPB1, IGFBP5, IL6, IL7R, JUNB, JUP, KNG1, KPNA1, MAFF, MAP2K3, MAP3K11, MAPT, MYH9, MYO1F, NDRG1, NFKBIA, PIM1, RARA, RELA, SFN, SHC1, SOD1, SPACA3, SSTR2, SSTR5, STMN1, TRIB1, VIM, XCL1, XCL2, YWHAZ, ZFP36, ZW10
